Paper: PMC12249323
Source: Rummagene, which extracts columns of genes from supplementary tables. Genes are given as human symbols even where the study used another organism, and not in the table's order.

Column: cancers-17-02170.nxml-Table_2-Protein_Name
Genes (6): ERCC5 XPA ERCC2 LIG1 ERCC1 XPC
